Paper: PMC7829664
Gene lists read by software from the paper's tables and supplementary files (Rummagene). Names were converted to human gene symbols, whatever the organism studied; row order is not kept.

Column: fcell-08-627302.nxml--Ensembl_ID; fcell-08-627302.nxml--Gene_symbol
Caption: or pathological conditions. Here, we analyzed the top five genes, which are listed in **Table 2**  Top five genes identified by the Boruta and mRMR methodPSMB8COLCA2FAM83ALGALS3BPIRF9
Genes (5): IRF9, LGALS3BP, POU2AF3, PSMB8, SACK1A

Column: Table_1.XLSX-Sheet1-Features
Caption: first applied on the transcriptomic data. 179 features were selected, which are provided in **Supplementary Table 1**  List of ranked gene by mRMR  Click here for additional data file
Genes (177): ADGRE5, APOL3, ARRB2, ATP6V1B2, BAIAP3, BATF2, BST2, BTN3A1, BTN3A3, CCDC138, CCDC194, CCL3, CCL4, CCL8, CCR5, CCRL2, CD68, CD8A, CFB, CHD9NB, CHMP5, CHRNG, CISH, CMPK2, COA3, COPS9, CRACDL, CTNNAL1, CTSL, CXCL10, CXCL11, CXCL9, DDX60, DHX58, DNAJB1, DTX3L, DUSP6, DYNLL1, EAPP, ECT2L, EIF2AK2, EPSTI1, ERH, ETV7, FAM216B, FBXO6, FGR, FTH1, GBP1, GBP5, GLRX5, GPR65, GPR84, GSTA2, GZMB, HERC5, HERC6, HLA-A, HLA-F, HMGN3, HMOX1, HS3ST3B1, HSH2D, IER3, IFI27, IFI35, IFI44, IFI44L, IFI6, IFIH1, IFIT1, IFIT2, IFIT3, IFIT5, IFITM1, IFITM3, IFT57, IGSF6, IL1RN, INMT, IRF7, IRF9, ISG15, KCTD1, KLHDC7B, LAG3, LAMP3, LAP3, LGALS3BP, LGALS9, LGR6, LIPA, LITAF, LRRIQ1, LY6E, LYRM2, MAN1A1, MDK, MGAT1, MRC1, MX1, NDUFB9, NINJ1, NMI, NRSN1, NT5C3A, NUFIP2, OAS1, OAS2, OAS3, OASL, OMG, PADI2, PARP12, PARP14, PARP9, PFN2, PIH1D2, PIM3, PLAAT2, PLEK, PLEKHO2, PML, POU2AF3, PPM1K, PRMT7, PRPS2, PRR15, PSMB8, PSMB9, PSME2, RALGDS, RASSF5, RIGI, RPS6KA5, RSAD2, RTP4, SACK1A, SAMD9, SAMD9L, SERPINB9, SERPING1, SHFL, SIGLEC1, SIRPA, SLAMF7, SLFN5, SMIM19, SNRPN, SNX10, SPATS2L, STAT1, STAT2, STX11, TAF9, TAP1, TIMP1, TIMP2, TNFAIP2, TNFSF10, TNIP3, TPD52L2, TPM4, TPX2, TRAFD1, TRIM14, TRIM22, TRO, UBE2L6, UPP1, USP18, WARS1, WDR74, XAF1, ZC3HAV1, ZNFX1, ZYX

Column: Table_1.XLSX-Sheet1-Gene_symbol
Caption: first applied on the transcriptomic data. 179 features were selected, which are provided in **Supplementary Table 1**  List of ranked gene by mRMR  Click here for additional data file
Genes (177): ADGRE5, APOL3, ARRB2, ATP6V1B2, BAIAP3, BATF2, BST2, BTN3A1, BTN3A3, CCDC138, CCDC194, CCL3, CCL4, CCL8, CCR5, CCRL2, CD68, CD8A, CFB, CHMP5, CHRNG, CISH, CMPK2, COA3, COPS9, CRACDL, CTNNAL1, CTSL, CXCL10, CXCL11, CXCL9, DDX60, DHX58, DNAJB1, DTX3L, DUSP6, DYNLL1, EAPP, ECT2L, EIF2AK2, EPSTI1, ERH, ETV7, FAM216B, FBXO6, FGR, FTH1, GBP1, GBP5, GLRX5, GPR65, GPR84, GSTA2, GZMB, HERC5, HERC6, HLA-A, HLA-F, HMGN3, HMOX1, HS3ST3B1, HSH2D, IER3, IFI27, IFI35, IFI44, IFI44L, IFI6, IFIH1, IFIT1, IFIT2, IFIT3, IFIT5, IFITM1, IFITM3, IFT57, IGSF6, IL1RN, INMT, IRF7, IRF9, ISG15, KCTD1, KLHDC7B, LAG3, LAMP3, LAP3, LGALS3BP, LGALS9, LGR6, LIPA, LITAF, LRRIQ1, LY6E, LYRM2, MAN1A1, MDK, MGAT1, MRC1, MX1, NDUFB9, NINJ1, NMI, NRSN1, NT5C3A, NUFIP2, OAS1, OAS2, OAS3, OASL, OMG, PADI2, PARP12, PARP14, PARP9, PFN2, PIH1D2, PIM3, PLAAT2, PLEK, PLEKHO2, PML, POU2AF3, PPM1K, PRMT7, PRPS2, PRR15, PSMB8, PSMB9, PSME2, RALGDS, RASSF5, RIGI, RPS6KA5, RSAD2, RTP4, SACK1A, SAMD9, SAMD9L, SERPINB9, SERPING1, SHFL, SIGLEC1, SIRPA, SLAMF7, SLFN5, SMIM19, SNRPN, SNX10, SOD2, SPATS2L, STAT1, STAT2, STX11, TAF9, TAP1, TIMP1, TIMP2, TNFAIP2, TNFSF10, TNIP3, TPD52L2, TPM4, TPX2, TRAFD1, TRIM14, TRIM22, TRO, UBE2L6, UPP1, USP18, WARS1, WDR74, XAF1, ZC3HAV1, ZNFX1, ZYX
